Paper: PMC3594452
Source: Rummagene, which extracts columns of genes from supplementary tables. Genes are given as human symbols even where the study used another organism, and not in the table's order.

Column: v1.xml-Table-Unnamed_1
Genes (10): BLM, TCOF1, PHF8, ESCO2, SMC1A, WRN, SMC3, FLNA, NIPBL, ERCC6
